Paper: PMC8282440
Source: Rummagene, which extracts columns of genes from supplementary tables. Genes are given as human symbols even where the study used another organism, and not in the table's order.

Column: main.pdf-1-Gene_Symbol
Genes (27): AFF4 ARFGEF1 CEBPA CEP85 CPLX2 CREBRF DENND1B ETS1 FGF11 FOXC1 GCC2 GPD2 GRIA2 GXYLT1 ITGB1 LAMP1 OSBPL3 PCDH19 PTPN21 SIX4 SLC50A1 SOCS1 STK38L STXBP6 TRAF6 ZFX ZNF629
